Paper: PMC8713481
Source: Rummagene, which extracts columns of genes from supplementary tables. Genes are given as human symbols even where the study used another organism, and not in the table's order.

Column: DataSheet_1.csv--Unnamed_0
Caption: model was used to assess the association of 276 DNA damage repair-related genes ( **Supplementary File 1**)  Gene list of DDR-related genes  Click here for additional data file
Genes (63): UBE2T, YWHAE, RNF4, GADD45G, CDC25C, REV1, POLD2, POLE2, DCLRE1B, POLD1, CHAF1A, FANCD2, PALB2, BRCA1, RRM2B, UBE2N, UBE2V2, PRPF19, EXO1, POLH, MGMT, UNG, TTK, XRCC2, NUDT15, RAD23B, BCAS2, CDC25A, FEN1, PARPBP, POLQ, FANCL, RPA3, RRM1, DCLRE1A, DUT, TDG, XRCC5, MPLKIP, FANCA, RRM2, BLM, NBN, CDK7, BRIP1, MSH3, CHEK1, RFC2, YWHAG, BRCA2, RECQL, TYMS, RAD23A, NUDT1, RAD17, NEIL3, RAD51, FANCI, RAD1, GEN1, RNF168, RAD54B, FANCC

Column: DataSheet_2.csv--Unnamed_0
Caption: key genes and genes with P-value < 0.05 were considered as predictive genes ( **Supplementary File 2**)  Univariate Cox regression result of DDR-related genes  Click here for additional data file
Genes (7): YWHAG, DUT, TYMS, RAD1, POLH, MGMT, RAD17
